Paper: PMC3292789
Gene lists read by software from the paper's tables and supplementary files (Rummagene). Names were converted to human gene symbols, whatever the organism studied; row order is not kept.

Column: v1.xml-Table_1-Unnamed_4
Genes (5): MMP20, AMELX, SACK1H, ENAM, WDR72
